Paper: PMC1713227
Gene lists read by software from the paper's tables and supplementary files (Rummagene). Names were converted to human gene symbols, whatever the organism studied; row order is not kept.

Column: 1742-4682-3-40.nxml--Unnamed_2
Caption: Table **1**  Cytosolic and mitochondrial concentrations and velocities at steady-stateConcentrations (μM)MTDMTCHFTSFTDSHMTNEAICARTDHFRTSMTHFRPGTMSBHMTCBSDNMTGNMTMAT-IMAT-III
Genes (11): AKTIP BHMT CBS DHFR DNMT1 ELANE GNMT MT1E MTHFR MTR SLCO2A1
